Source: Rummagene, which extracts columns of genes from supplementary tables. Genes are given as human symbols even where the study used another organism, and not in the table's order.

Genes (7): PCK1, ENO1, PFKL, ALDOB, FBP1, PKM, PCK2
Column: 41598_2025_18382_MOESM1_ESM.docx-0-Hub_Gene

Genes (24): CTCF, YY1, MYC, E2F1, RAD21, MAX, CEBPB, KMT2A, POLR2A, NRF1, ESR1, FOXA1, GATA1, ELF1, TF, CREB1, GATA2, SPI1, EGR1, GATA6, HSF1, FOXA2, RUNX1, ZNF274
Column: 41598_2025_18382_MOESM2_ESM.xlsx-TableS1_mRNA-TF-Unnamed_1

Genes (1711): CXCR4, ANXA5, SLC2A2, ANAPC1, FAU, CHCHD10, PTPN14, SNRPE, HSPB2, FAF2, CENPU, MAP4, CPEB4, SCD, JAK1, SIRT6, CDKL2, H1-4, RRBP1, ADORA1, SMN1, PFKP, RIPK1, DNAAF5, MYH10, TEAD4, YIPF3, LMAN2, HERC2, TRA2A, MYH7, TM9SF3, IER3, P4HB, IGF2BP3, TCF7L2, PALMD, STC1, ALDOB, MTOR, FSCN1, FUBP1, CCT5, BIK, STT3B, SET, H2AC14, DDX20, NANP, LHX9, HOXA9, MB, SMARCA4, SEC61B, ATP6AP1, IVNS1ABP, SDC2, NDUFA13, TSR1, GNL3, CCDC85C, FOXP3, PDCD4, TFRC, PGAM2, COX16, EPAS1, TBC1D9, PTPA, TMEM33, CLDN6, KIF22, EIF6, AK4, ZBTB24, CDC25A, SEC23B, PRKCA, JPT2, COL6A3, UBAC2, SKP1, ARHGAP12, RNF2, RPL17, COPG1, DHX9, SETD2, TMEM38B, SMC2, DNAJB2, FBP2, EFNA3, CNN2, CXCL8, PPP6R3, ZZEF1, GCLC, ADH7, CDS2, RPL35, PRKAA1, SCFD1, STIP1, EIF3L, TALDO1, CCDC47, PGM1, PRKCD, NDUFB10, SLC10A1, CAND1, PGD, TMEM43, LCN2, NUP98, KAT7, XPO5, ACTR3, RPN2, CDIPT, CIAPIN1, SIK2, SOD2, MTREX, CBY1, YBX1, TUBA1C, CEBPA, MYF6, SLCO2A1, BZW1, HNRNPL, PIK3R1, LIPE, GSTP1, BPNT1, LEP, BRAF, TRIB3, PAXIP1, CDC37, FOXC1, RMDN3, MBNL1, NFATC1, NF2, NR4A1, COPG2, NDUFAF5, CFLAR, RPS26, PRKACA, GGH, HMGB1, TELO2, RBM6, B3GAT3, ESYT2, CDK2, MYH2, LDHC, TOMM22, NUP205, UBE2N, CUL4B, AIFM1, SSR1, PIM1, SPEG, HCAR1, MRTO4, CLDN9, CTH, PLOD1, RAD23B, ERH, CADPS2, BRAT1, NUP210, CBL, ANGEL1, VLDLR, VIM, PFKFB3, VKORC1L1, SDC1, TOMM40, ADK, SFXN1, TUBGCP3, MLXIPL, PRPF40A, CAT, QARS1, UBQLN2, MTAP, STMN1, KLHL41, GCG, STIM1, NDUFAF3, PKP1, WLS, RBBP7, ALDOC, SRC, HSPA9, SLC25A11, NDUFAF1, RPL15, RPS6, MFAP2, BIRC5, ADCY10, IGF1R, EXOC4, MYC, SRPRB, GOT1, RELA, FARP1, MTCH1, AK3, OPA1, NCLN, ALDH3A2, TMED8, PKP2, NDUFS2, TMEM259, TARS1, MDM2, IPO13, MRE11, NOMO1, P3H3, KPNA2, PPARA, IPO9, HK2, COPS5, PER1, AKR1A1, YWHAE, GALE, VDAC1, SPTBN1, TRIM31, TIGAR, TFF3, SLC16A4, CAD, CLPTM1, FABP5, HSPD1, TMED1, EIF3I, RPL12, UFD1, MXI1, MDH1, HUWE1, TUFM, DLD, VIRMA, NRIP1, CHKA, TOP1MT, RPSA, KDELR3, NEB, PTDSS1, CHPF2, KLHL40, SRD5A3, SEC22B, USP21, FLG2, PTP4A3, RRM2B, GLUD1, ME2, PALS1, PSMD1, PDK1, LMNA, PSMD2, ISCU, DCN, TFE3, AGO2, OSBPL8, CAVIN1, HACD3, SHMT2, FANCD2, AAAS, ABCC1, MANBA, SRP68, PRKAR1A, P4HA2, AAR2, H3-3B, MAP3K7, PRMT1, KARS1, ALDH2, SLC7A5, SELENON, PKLR, PSMC3, UBAP2L, LMNB1, KIF2A, RAB7A, CD44, CLGN, EXT1, GPT, HSPA4L, NDUFB7, SFN, PCK1, H2BC1, CASP1, TIA1, CCT2, COL5A1, HDAC1, CITED2, NPM1, MSH6, KDM2B, PSMC1, CLPTM1L, SF3B2, TBC1D15, ARAF, FKBP14, APLP2, EBP, RBM10, SEC11A, MICU1, RPS15, G6PD, PPP1CA, GOT2, AHNAK, ELP1, PYCR2, SRSF3, DENND4C, STRAP, RPS27L, SEC63, YWHAQ, RANBP2, SF3B3, PITRM1, NUP88, PDGFRB, LIMA1, TMED10, ETHE1, FASN, MACROH2A1, RIF1, PLEC, ACACA, GPC1, XRCC6, FTL, SLC27A4, CTLA4, FBL, PGM2, TK2, KLHL9, ETS1, DNAJA2, PIK3CG, FOXP2, HEATR3, FZR1, CYB5A, MVD, TIMM50, MTHFD2, SLC25A27, SNRPB, MARK2, CA9, HAX1, ARG1, RPS3, EGF, HMGB3, SLC35A3, SLC13A5, RABL3, LDHAL6A, FOXO1, PDP1, USP9X, COPB2, ORAI1, AURKA, NUP58, ABHD5, HMGA1, CBFA2T3, CD47, TGFA, IRS2, GCKR, RFC1, EMC7, CDK1, CD274, FOXO3, TP63, FAM3C, HIF1A, H2AX, LIPT2, CHD4, CFL2, PSMC6, PLSCR1, PARP14, PRMT5, CHST12, P4HA1, ADSS1, UBE2T, PRPS1, CHST1, ALDOA, DHCR24, PRL, ACTN4, TRIM11, RPS5, WWTR1, IDH2, RAE1, CHST14, TKT, EPRS1, ITGB1, SMPD4, SLC7A6, BIRC6, MT-ND3, FOXK2, TPR, TMEM115, PRPF8, LPAR2, MT-ND1, IRF5, LTN1, MERTK, CCT4, RPS19, FBXW11, ARID1A, RIGI, PPP6C, STAT1, AXIN2, PSMD14, NONO, UBIAD1, FKBP8, STUB1, PPP2R3A, RPS3A, GPR87, GET3, PRKAA2, MTDH, MLX, MFN2, MED24, CYC1, DNAJC10, PABPC4, RARRES1, ACTR1A, HSP90B1, DNAJC7, THADA, ABCB6, NT5E, EGLN1, XPO4, PDPR, ZFR, CKAP5, GPM6A, NUCLEOLIN, MON2, AKR1C3, IDO1, HNRNPAB, HDAC2, TAB3, SLC4A4, ABLIM1, OTUB2, DCAF8, MR1, ABCD3, CERS6, NECAB3, USP7, ARF3, B4GALT7, GPC4, CEPT1, DDX17, IMMT, GPD1, EFHD2, RHBDD3, FAR1, KDM1A, COG8, HMGB2, TTI1, LBR, FUT8, VDAC2, TPBG, RPL6, OTUD4, MYH9, MDH2, HSPA1A, SPTLC2, ADRM1, LDHA, PPP4R1, TIMP1, CXCL1, BCLAF1, GUSB, DHCR7, LHPP, PSMA5, ZC3HAV1, GPT2, NDUFV3, XBP1, EFTUD2, AKAP8L, CPT1A, NUP50, SUCLA2, TUG1, PIK3CA, MECP2, JUN, BAD, CANX, NDUFAF4, TSPO, RPL9, PTBP1, SLC2A3, METTL14, METTL3, PGRMC1, ZFP91, PMM2, KAT2A, GLRX, RCN1, PBX3, PGK1, SNRPA, SRP19, TXN, GK, IGLL5, PPFIA4, H1-5, HOXA3, NPLOC4, PELI1, PRKCE, MBD1, LRPPRC, IL13RA1, XPO7, KDM4D, PDLIM7, COL6A1, NUP153, B3GAT1, LATS1, ADH1B, AMPD3, RMND1, TMEM165, GAPDHS, GNRH2, EI24, NUP214, PTRH2, VPS13A, FAM120A, STOML2, CCDC78, RPL14, RPL10A, PDIA6, WRNIP1, IRF4, CS, RALBP1, SSR4, GPD2, WNT5A, ELOC, FOXJ1, PDPK1, ATP5PD, BSG, TUBA1A, QSOX1, ALDH1B1, SAAL1, ARMCX3, NDRG2, ACAT1, POMK, ZBTB1, SLC25A26, AJUBA, ARCN1, MYBL2, ALG13, NLRP3, RNF126, FOXP1, DBNL, MT-ATP6, PFKFB1, PRDX1, PRXL2C, IDH1, HNRNPR, ZBTB35, ARL5B, IPO5, EP300, ALDH1A3, CDH1, ATP5PB, SYS1, UGCG, IMPDH2, SRSF6, PSMA3, COPA, GID4, TNF, CDK6, RDH11, TRIP13, MAPK1, RPE, PCNA, NUP85, ATP6V1E1, FGFR1, ATP6V1H, G6PC1, MTCH2, ATP6V1A, PSMD8, SMAD3, FCHO2, ADORA2B, UBE4B, AUP1, SIX1, ZBTB7A, NEDD4, PJA2, ERGIC3, ECD, ENTPD5, TP53, SMURF2, DNAJB4, ATP5F1C, ATP5PO, SFPQ, EEF2, EIF3H, ARF6, CHPT1, AKR1B10, ANKRD13A, BTAF1, EMC6, SLC16A10, FARSB, C1QBP, VCP, MT-CO2, LIN28B, B4GALT2, DNAH8, CPD, SLC7A1, RPS7, TMEM126B, NUP35, PON2, USP28, HNRNPD, KPNA1, CLN6, RAB32, GALK1, MAPK14, PHGDH, ZNF292, ARL1, SASH1, AGK, ATP6V0A2, FOS, DDX21, PUS1, RPL27, HSP90AB1, EIF3M, EXOC8, NDUFA1, SNRPD3, SLC25A1, SAE1, GEMIN4, FAM3A, NDUFS3, ARMC6, PTN, TMEM201, GBF1, AMOTL1, RPL5, FBXO11, SLC2A1, GRWD1, TRIM32, RBM5, FANCI, PABPN1, HNRNPA0, GFUS, NDUFS7, CAPN5, B3GALT5, NDUFV1, PPP2R1B, SLC11A2, HK1, NCAPD2, ACAP2, H2BC3, IGFBP3, IL22, HDAC8, RBCK1, ANXA2, SLC1A3, FOXM1, UBR4, TMEM41B, NDUFS1, MSTN, AMOTL2, MT-ND2, UCHL3, IARS1, PGAM5, EIF3G, PRDX6, TNPO3, CTBP1, TP53INP1, IGF2, EXOC7, PIM2, SEC61A1, EMD, LAMTOR5, HSF1, NDUFB3, TUBG1, CACNA1H, ACMSD, HDX, ALG1, COX10, ANG, SLC29A1, PI4KA, HPR, RPS13, NDRG1, FUS, ADH1C, SENP1, PLK1, SEC13, CTNND1, PCBP1, DEPDC1, TEAD3, RPS29, CNIH4, NDUFAF8, PFKFB2, TNRC6B, TRAFD1, LAMP2, YWHAB, STS, TFB2M, RB1, RPL7A, BAG3, HBG2, DNAJB12, FAS, CAMSAP3, YY1, OSTC, SOX2, PPT1, ATP2A2, PATJ, TMEM161A, ALDH7A1, TGM2, APOE, XYLT2, TXNIP, NOLC1, FAM162A, NDUFAF2, CENPA, ALG3, HIF1AN, HNRNPC, RMND5A, RPS25, IL27, GOLT1B, ACSS1, GMPPB, PFKL, NUP188, BTF3, NUP93, JUP, AGER, GYS1, USP5, USP10, APP, EXOC5, SOX9, SND1, PDIA3, EPO, MYH14, ASL, SLC45A2, ACAT2, TMEM59, FDFT1, IPO7, IGF1, LDHB, SLC35B2, RBBP4, NF1, NDUFA8, HNRNPF, SLC5A1, OS9, POLR3K, CNTN1, NUP62, PPP2R2D, SIGMAR1, MIF, ACTA2, SHH, SGTA, STK38L, PSMB2, SIRT3, MAP1B, HNRNPA1, KDM3A, NUP155, CASP6, LMAN1, ATXN10, GPR35, XPO1, SCO2, ACVR1, FBXO17, GREM1, PGAM1, SLC16A1, KEAP1, ADH4, TMCO1, MUC1, CHUK, FHL1, DEK, COL6A2, COPRS, RPN1, TMEM106C, UBC, NT5C2, GTF2I, RPS6KB1, DDB1, GART, MTMR14, ZCCHC10, L3MBTL2, IRF6, SMC4, LTF, STOM, HNRNPA2B1, SSRP1, B4GALT4, CAPZA1, TCP1, TAB2, TSPYL1, FKBP4, STX18, NOL3, SV2B, CACYBP, E2F1, RRAGD, SKI, CHST6, CCAR2, MLLT3, UBTD1, TUBB6, ALYREF, PDHA2, DDOST, CHCHD3, SNRPG, SLC3A2, TTYH3, PCK2, ZBTB10, TTN, PIGS, KL, EGFR, PABPC1, NUP133, TRAF6, TWNK, PCBP2, NDUFS6, LONP1, IGF2R, COL4A5, VCAN, RPL28, TUBB, ATP1A1, MPDZ, UBA2, ANO5, PPP2R5D, HKDC1, HDLBP, CCT6A, PTGES3, FLNC, PCNX1, SLC25A3, KDR, SAR1A, KISS1, YWHAG, THBS1, PYGL, GPN3, PNP, MAPK3, TMED5, DES, DNA2, SUPT16H, PPARGC1B, DARS1, PDCD1, PSMD13, TPST1, PPP2R1A, PDHA1, PHB2, DPYSL4, ATP5F1A, KBTBD13, TTC27, INSR, EEF1A1, COX6A2, ENO4, PLD3, KRIT1, EDN1, UCP2, GLCE, MAP7D1, RPL24, GLS, GLO1, SEPTIN2, HECTD3, PAG1, SLC2A5, TNPO1, AKR1B1, PGAM4, SQLE, TMED9, TK1, VMP1, DSC1, KDM8, MEX3A, HSPB1, RPS18, NSDHL, FOXA1, TUBGCP4, GCC2, VAPA, PSMB3, ITM2C, UNC45A, GOLGA3, TECR, TOR1A, TNKS, CD28, DYNLT1, ATAD3B, NDUFV2, LIN28A, TMTC3, ARF4, PSMC4, TMEM109, LCT, MMS22L, OTUB1, CSE1L, TNNT1, GLUL, BAG6, TUBGCP2, CBX3, RTN3, ZFP41, SIRT5, GRP, DDX5, STC2, RARS1, MOGS, GALM, UGP2, RPS4X, CDH2, MET, TGFB1, NFKB1, PHLPP1, AKT2, TP73, HSPA8, IPO11, PDHX, SPCS2, WDR1, HIPK2, PSMD7, HM13, NOS2, ADPGK, NTRK1, KHDRBS3, ECPAS, SSBP1, SMAD5, THRAP3, PRKACG, TMPO, PNPLA8, DYSF, ENO2, STT3A, SIRT1, KPNB1, GNPDA2, ERLIN2, ME1, CDC123, NUP54, CKAP4, HYOU1, RINT1, UQCRC2, HRAS, CLOCK, CSTF1, DHX15, ST13, SIRT4, SNRPD2, KLF9, NDFIP1, IGFBP7, PGK2, MYL6, PHKA2, TARDBP, DDX24, PGP, PC, EIF4A3, ALDH3A1, MAT2A, BIRC2, PFKFB4, NUP37, SKA2, RUVBL1, FH, PPP2CB, PRDM14, DCD, INTS2, MTX2, VMA21, GLDC, PPM1B, RPL23, ATG9A, ARPP19, LDB3, NDUFA11, TPI1, GPI, MEGF10, RANBP6, USP22, LATS2, TOR1AIP1, SLC25A10, GCK, GNE, EGLN2, DPPA4, COPE, PDK4, MAGED2, YWHAH, HAT1, PSMC5, PDK2, ACTA1, GIT1, PDHB, HEATR1, SPINDOC, MGA, GLMN, ARL6IP5, ACTL6A, EIF2S3, PSMD12, GEMIN5, THOC3, CHST4, RPL23A, TOR3A, PSMB6, TEAD1, CHST2, ERN1, CHPF, GPX2, KLF10, POM121, JAK2, SLC6A8, CDKN3, TRIM59, CALR, NUP43, EIF5, ALDH3B2, CYFIP1, MMS19, DAD1, PPP6R1, TPM2, SEH1L, NASP, SOD1, ERGIC2, RTN4, SERPINA3, GPHN, CIRBP, PRKAB1, TNC, RANBP1, PSMB7, PPARG, PDS5A, RAB10, SLC25A51, PDXDC1, HACL2, ENO1, CHP1, C5AR1, TMEM205, PRDX4, VANGL1, FAM8A1, ESR1, AGL, FTO, IPO8, NUP42, ELF3, RAN, NXNL1, PFKM, NDUFA9, RPS2, POLG2, EMC1, RPL30, NOX4, ALK, NCOR1, SOAT1, RPS9, UCHL1, RACK1, CA2, HNRNPU, PAICS, CDC42, CRTAP, SDHC, QPCTL, PGM2L1, PRKN, HOMER1, SNRNP70, RBMX, PPBP, H1-10, RBM25, CD276, HLA-A, SSR3, H3-3A, CRYAB, DPY19L1, RPL13, XDH, CTNNB1, NUP160, ULK1, CYP51A1, GYS2, POLG, TPP2, U2AF2, HS2ST1, NRP1, DDX3X, ZFP36, NAMPT, CCN2, CDCA3, SNCA, SP1, GNB4, PSMA1, MRPL40, TKTL1, B3GALT6, ISLR, ESR2, TRPC5, FOXRED1, NSRP1, HNRNPM, FOXK1, ANKZF1, MPI, YARS1, GEMIN6, XPOT, PPIA, NCDN, RARS2, ATP6AP2, SETD5, EZR, BRCA1, EIF4B, GMPPA, TXNDC5, AKT1, LMOD3, NTRK2, TLE5, ANKRD17, RFC3, DCTN2, NUBPL, SQSTM1, HDAC3, DNM1L, ATM, EIF3A, GNAI1, RPL19, GALK2, AXIN1, ACTR2, CDKN1A, TFDP1, XRCC5, NFE2L2, TWF1, NCBP1, UPF1, GSTM3, SLC25A5, YAP1, PRKACB, SLC37A4, STK25, INS, SIL1, HMGA2, PRKDC, KDM4A, PDK3, NDST3, PSMB1, ACSS2, UBR5, SLC4A1, PSME3, BMAL1, PKM, BAX, SLC25A6, PSMD11, TRIM28, BCS1L, PML, PGLS, TRAP1, EMC2, SLC30A7, TSLP, LUC7L3, AKAP12, RPL11, BCL2, ACLY, P3H1, TP53BP2, NME1, HDAC4, FLNA, TSC1, RPAP1, ERBB2, SLC16A3, OGT, EIF4EBP1, H6PD, BRD4, H4C9, CASQ1, HSD17B12, SNRPF, U2AF1, IRS1, NACA, CFL1, SEMA3C, EIF2AK2, HSPA4, ZNF224, NEK2, SLAIN2, ALDH3B1, BMS1, ELAVL1, NCSTN, LGALS3, TIMMDC1, DLAT, DPF2, RPS23, HADHB, PSMA4, DNM2, PRKG1, ATP1B3, LDHAL6B, ISL1, SAP30, FLCN, ERLIN1, EIF3B, ACTB, DERL1, PTK2, TRIP6, PYGB, H2AZ1, MARS1, KLF4, MISP, GFPT1, LAMB1, PSMC2, SEC16A, PARP1, MTA2, EIF3F, SPAG4, CCDC8, CAV3, KDM6A, ADH6, ELMO2, ESRRA, WDR77, PAX5, NDC1, PER2, STAC3, RETREG3, SLC25A13, ARFGEF1, RANGAP1, CENPL, MATR3, DYNC1I2, B3GNT3, SLC2A4, EIF2B5, NHERF2, GCN1, IL1B, GAL3ST1, TNFAIP3, ISG20, PEX3, LIN7C, MRPS34, AGRP, PCGF6, SLC1A5, NACC1, ALDH9A1, CDC20, PRPF31, MTM1, ZYX, MYOT, KLF5, SPIN1, HMMR, GNPDA1, RPL13A, GAPDH, ADSS2, NUMA1, AURKB, CERS2, YWHAZ, HRNR, ZW10, SLC6A15, OVOL2, REEP5, CLCC1, DSP, MACO1, PA2G4, CTPS1, SF3B6, CPNE1, G6PC2, ATAD3A, VDAC3, DNAJA3, AMFR, IDUA, RRAD, RPL10, SLC2A6, UCP3, AGRN, CLU, DNAJC16, COG2, ENO3, PTPRH, CIP2A, HAGH, FBXW7, NDUFS8, UCHL5, PKD2, RPS8, TIMM23B, MPC1, KIF5A, FNDC3B, HSPA5, ARTN, RPL8, SALL4, WTAP, MLXIP, GGCX, H4C1, TNFSF10, BIN1, EXT2, MIOX, TMX1, SNRNP200, DNAJB1, PSMB4, LPCAT1, NR1H4, CORO1C, WWC3, GOLGA2, PSMD6, STK11, NDUFA6, FOXO4, SPHK1, TRIM35, NDUFB9, PLOD2, NOM1, RPS28, RYR1, MYBBP1A, VEGFA, ADH1A, GET4, YARS2, ACTN1, FASTKD5, ERO1A, PPP2CA, KMT5A, SF3B1, B4GALT1, RPL21, SKP2, YTHDF1, EZH2, HACD1, BRI3BP, SCAMP3, CIAO2B, VHL, HS6ST2, FOXA2, NDUFS4, H2AC20, NOX1, TFAP2A, ZBTB18, POM121C, SDHB, ZMPSTE24, BPGM, HSP90AA1, DDIT4, OGDH, TGFBI, DSC2, NME2, KRAS, MCCC2, ARF1, OXA1L, LAPTM4A, SUN2, CLNS1A, BECN1, ANGPTL4, TPM3, IGF2BP2, PPARGC1A, TMX3, MACIR, CAV1, ADH5, CEBPB, EGLN3, GPC3, CLTC, MCL1, GFAP, SDC3, BLVRB, NUP107, PIGK, SDHA, UBL4A, PSMA7, PTTG1, SNRPA1, PSMD4, COL12A1, RPL3, FSD1, TRPM7, RPL18, SAMM50, FBP1, PRKAR2B, RPL36, PTEN, IL6, PRDX2, ZEB1, AKT3, XRN2, HNRNPK, PARK7, MPC2, ATP5F1D, HSPH1, KIF20A, GPAT3, SDCBP, HK3, CLDN3, TRIM21, CNOT1, DPM1, PAM, PIGU, STAT3, ATP5F1B, ALB, MYCN, USP15, CXCL12, NDUFB11, SEL1L, EIF2B2, PBRM1, MCM7, DSG1
Column: 41598_2025_18382_MOESM2_ESM.xlsx-TableS6_GRGs-Table_S6_Complete_list_of_1_711_GRGs_integrated_from_GeneCards_and_MSigDB_databases

Paper: PMC12464167
